Paper: PMC12022267 (part 1 of 2)
Gene lists read by software from the paper's tables and supplementary files (Rummagene). Names were converted to human gene symbols, whatever the organism studied; row order is not kept.

Column: 41698_2025_880_MOESM2_ESM.xlsx-Sheet1-Unnamed_1
Genes (34): USP22 GNS PHF8 CUL1 IFT74 SNX7 SLC35B3 NUMA1 PCMTD1 SREK1 DPY19L3 CHMP1A MACROH2A2 CLIP1 GMPPB AHR PDCD4 NSD1 FBXO9 ITPR1 RAB28 PPM1L ZBED3 TBCEL RC3H2 TRIM44 PSMD3 STAM2 ARMC8 DTNBP1 B3GAT3 FAM135A TRIM37 MSL3

Column: 41698_2025_880_MOESM2_ESM.xlsx-Sheet1-Unnamed_2
Genes (10): TBC1D2B IER5L S1PR2 PPP2R5D ARID3A FAM20A IKZF5 HERC3 XRCC4 NKD1

Column: 41698_2025_880_MOESM2_ESM.xlsx-Sheet1-Supplementary_Data_1_Information_on_transcription_factors_in_macrophage_and_regulated_genes
Genes (22): NCOA3 RIOK2 DIP2C TMF1 SPHK2 ITPR2 PMVK SEL1L HIC1 OGT CHMP6 IPO11 EML3 MAGOHB RABGAP1 PLEKHF2 ATF2 DNAJA4 HSPBAP1 RAD51C AKAP1 SPRED1

Column: 41698_2025_880_MOESM2_ESM.xlsx-Sheet1-Unnamed_5
Genes (177): DNAJC1 TGFB2 LMBRD2 PDE7B TASL GNA13 PMAIP1 PARP3 GDF15 EGR1 PAN2 REXO2 IFRD1 IER5 HNRNPU LRRC47 ZNG1E PSMD14 TPD52 NAF1 CDR2 SFPQ TAF1D SGTA HEXIM1 RNMT DOP1B NOP56 AKAP13 BANP KLF6 PHLDA1 CHD2 HVCN1 FMNL2 XAB2 NAMPT ZNHIT6 SQSTM1 ERN1 UPF3B CCND1 PNRC1 CLEC4E TMUB2 EGR2 TM2D1 H3-3B CCL3 BCAR3 DNAJB6 POM121C IVNS1ABP PHACTR1 SLAMF7 RNF146 STX11 BRD2 CHMP2B POLR1F PELI1 CCL4 EVL NR4A2 C12orf57 OSM SLBP GK ATP2C1 ST3GAL6 DIP2C NFKBIZ NFKBIA DPYSL2 SLC25A33 SLC35A2 CLK1 ETS2 LARS1 YTHDF3 TRIM11 OLR1 PKN2 MCM3AP LYPLA2 ZMIZ2 RAB28 PAG1 MTRF1L FOSB GEM STX12 TBC1D4 SLC37A2 PAK1 CDC73 HIF1A MYPOP MGAT1 ADAM17 ANKRD12 TMEM127 PHF20L1 HES1 INHBA YPEL5 RBBP8 PTGS2 TIPARP PHACTR2 SGK1 WDR74 DCTD HSPH1 NCEH1 PDCD4 DNAJB4 SERTAD1 YIPF4 CSNK1G1 RPS6KA4 MIER1 DUSP8 CFAP410 UBXN7 KIDINS220 ANKRD37 RASAL3 RGS1 CEP170 ZNF561 MRRF EIF4A3 PDE4DIP TMEM170A HMGCS1 C15orf61 DAPK1 PPP1R10 DFFA BTK RGS2 IER2 TMEM107 OTUD1 FUS IFFO1 FAM120B ELMO1 TMEM192 GADD45B PARP2 SAMSN1 MFSD2A H2AX PROCR NR4A1 CD83 HTATSF1 ATF3 ZFAND5 RBKS POU2F2 FAM133B EBI3 STK17B LPCAT1 ITGA4 SRRD SIGLEC8 ARID4A BRD4 GXYLT1 TBC1D23 ZBTB2 H2BC12 CCL5

Column: 41698_2025_880_MOESM2_ESM.xlsx-Sheet1-Unnamed_6
Genes (10): HECA P4HA2 SIK3 DAP PWWP2B JAG1 DENND5A ADNP ATF5 UBA6

Column: 41698_2025_880_MOESM2_ESM.xlsx-Sheet1-Unnamed_7
Genes (29): PLCG1 RHOH VEZT FAM133B TMCC1 RCAN1 USP18 ZMYM6 ITPRID2 STX17 DISC1 VMA12 PDSS2 BAG5 EIF2B3 PDRG1 RCBTB1 ATF6 CLDN1 SEC24D MED28 DHX36 ALDH3B1 ZBTB40 PDS5A IFT52 DNAJB9 HSDL2 TTC21B

Column: 41698_2025_880_MOESM2_ESM.xlsx-Sheet1-Unnamed_8
Genes (5): CTBP2 ITGB8 PPM1A DAAM1 BACH1

Column: 41698_2025_880_MOESM2_ESM.xlsx-Sheet1-Unnamed_10
Genes (15): IGFBP4 ESYT1 HIVEP2 ANAPC1 CXCL2 ELF4 BCL3 GALNT6 TNFRSF9 BIRC2 ACACA TNFAIP3 GPR84 TYW3 MRC2

Column: 41698_2025_880_MOESM2_ESM.xlsx-Sheet1-Unnamed_11
Genes (19): C11orf24 NFATC1 ASXL2 CHLSN MAP1S VPS4B ATXN1L PIP4K2A NET1 BCLAF1 ZNF84 RNF185 MRPL21 EYA3 CLPX GOLGA3 TSTD2 SH3PXD2A TSTD1

Column: 41698_2025_880_MOESM2_ESM.xlsx-Sheet1-Unnamed_12
Genes (5): PRDM2 BDP1 ATP13A3 ELK4 MRPL23

Column: 41698_2025_880_MOESM2_ESM.xlsx-Sheet1-Unnamed_13
Genes (24): DUSP10 ADNP THOP1 KLF11 USP2 BHLHE40 EGR3 CDK11B RHBDD1 CD7 MAT2A ABL2 EPB41L3 FAM53C THBD PRDM2 KLF10 DYNC1I2 RUNX3 NLRP3 HOMEZ NKRF LRRC8B TRIB1

Column: 41698_2025_880_MOESM2_ESM.xlsx-Sheet1-Unnamed_14
Genes (19): EXD2 LIN52 LZTFL1 RPRD1B DNAJC16 FLI1 UBL4A STIM2 TSLIG2 ADRB2 P2RX7 DRC8 SLC25A15 IGF1 BHLHE41 ITPKB MBNL3 ZFTRAF1 WDSUB1

Column: 41698_2025_880_MOESM2_ESM.xlsx-Sheet1-Unnamed_15
Genes (5): HELLS NUP155 RNPC3 RNF168 BRCA1

Column: 41698_2025_880_MOESM2_ESM.xlsx-Sheet1-Unnamed_16
Genes (11): BRF2 C3orf38 TMEM69 BBC3 ATG14 RNF44 SLC39A4 COL1A1 ASF1A ITGAD LYPLA2

Column: 41698_2025_880_MOESM2_ESM.xlsx-Sheet1-Unnamed_17
Genes (13): PALS1 PARP8 NFATC3 SCML1 CEBPA CES1 RBP4 RPP14 HNRNPL CYBRD1 PICALM MBNL2 B3GNT2

Column: 41698_2025_880_MOESM2_ESM.xlsx-Sheet1-Unnamed_18
Genes (16): SLC25A25 MAP2K1 RCE1 CREM MLXIP ELL2 YTHDC2 HOMER1 RRP1 STX4 EMD CEBPB GPBP1 GK SUPV3L1 NFKB2

Column: 41698_2025_880_MOESM2_ESM.xlsx-Sheet1-Unnamed_19
Genes (25): ZNF24 BAP1 ARHGEF7 TMEM127 TGIF2 NAA35 IGF1 RASSF8 SMARCA5 DMXL1 LSS CEBPG COQ4 YTHDC2 OGDH PTPN23 RNF146 ATP9B MEGF9 JDP2 PKN2 CD80 RIN2 USP9X ABCA7

Column: 41698_2025_880_MOESM2_ESM.xlsx-Sheet1-Unnamed_20
Genes (17): FABP3 PARP4 TAPBPL CCDC88A C2 MITF NDUFA12 LCP1 STAT6 CHURC1 GPATCH8 CLN6 S100A9 TRAPPC3 TLR2 CYLD STAB1

Column: 41698_2025_880_MOESM2_ESM.xlsx-Sheet1-Unnamed_21
Genes (81): INSIG1 MALT1 WIPF1 POLR1H PNPO CHMP1B ZNF331 SLC35A2 ZBTB1 CILK1 CREM MAP3K1 PHF3 CCRL2 ARL4A CTNNB1 ZBTB25 MRPS18A RBM12B MMP19 RAB21 PTGER2 STX4 KIFAP3 CEBPB ZNF341 SAMD9 TPM2 PDE4B HES4 TMEM109 ELL2 POLR1F PPP2R5C DYNC1LI2 FOSL2 RUFY3 BAZ1A ARL5B HIVEP1 TRIB1 GIMAP2 SLC35B2 CCR7 PPP1CB THTPA CXCL3 TASL PSMD6 GTPBP1 MAEA BLOC1S3 ATP2B1 IRAK2 THUMPD3 GIGYF2 RABGEF1 FOXK2 VEGFA PRRG4 UGCG SAV1 HSD11B1 EEF1E1 TNFSF8 BRD10 ADAR MTHFD2L RIF1 MGLL BIRC3 GSR CFLAR GFER HOMER1 PLAUR RANBP2 SETX ETV3 TMEM91 ZNF706

Column: 41698_2025_880_MOESM2_ESM.xlsx-Sheet1-Unnamed_22
Genes (8): ANAPC1 CTCF NET1 SLC25A14 ICA1 FZD1 ACACA NRIP3

Column: 41698_2025_880_MOESM2_ESM.xlsx-Sheet1-Unnamed_23
Genes (6): BCLAF1 RWDD3 HEMK2 CUX1 TOB2 ZBTB2

Column: 41698_2025_880_MOESM2_ESM.xlsx-Sheet1-Unnamed_25
Genes (22): PLEKHF2 ADNP RFX5 TRIM11 THG1L PPP3CB AKAP7 ARPC5L RNF138 OTUD4 MAK16 LCMT1 PPP2R3C HIP1 DNMT1 G3BP2 ZFC3H1 HPRT1 RRS1 HAUS6 CREB1 WSB2

Column: 41698_2025_880_MOESM2_ESM.xlsx-Sheet1-Unnamed_26
Genes (47): HAT1 IFNAR2 ARHGEF10L TIPIN BBS9 C9orf78 E2F4 SEC23B RAB35 SLC4A2 ZNF652 ZNF626 CBL SCRN2 ZCCHC8 SAMM50 CHCHD7 PPP2R5D BATF MRPL10 GIMAP7 H4C2 ARAF IDUA EXOC6B YY1AP1 CAB39L SNAPC5 DLST EXOSC4 ZNF7 DUSP22 FMO4 SSR1 TMEM220 LTBP4 EXT1 PDHA1 ZNF362 AGK ASB1 FKBP9 HSD17B10 SRD5A3 SLC9A8 FANCF NXF1

Column: 41698_2025_880_MOESM2_ESM.xlsx-Sheet1-Unnamed_27
Genes (5): CCDC86 PWWP2B E2F6 ASH1L SIK1

Column: 41698_2025_880_MOESM2_ESM.xlsx-Sheet1-Unnamed_28
Genes (95): PLEKHA1 CKS2 ZNF394 CCL3 ZNF45 CEP170 JMJD6 HERPUD2 PFKM TBC1D7 BCL2L1 PAX8 C2orf76 PLXNB2 CYTH4 BRF2 UBE3B TMEM119 PLXDC1 HSPD1 MEF2D BAG4 ID2 ZHX1 FMO4 SPG7 ZMYM5 MIDN EXT1 MEI1 SNX18 PAG1 SRSF7 AMPD3 GTF2H1 PPP2R5B PHLDA1 EED EHD1 POLR2F AHSA1 RLIM NUP62 ZFAND2A HSPA1B BRD2 TGIF1 HSPH1 ARHGAP6 DUSP5 WAC ZC3HC1 ACVR1 DDX3X ZBTB44 CITED2 CYP2R1 NPAT CRIPT ZNF429 SLC45A4 EGR2 IER2 OSM BBC3 HAPLN3 DDIT3 SERPINE1 APBA3 SATB1 GINS3 ENPP2 WDR41 PTBP1 JUN DUSP6 TCP1 CORO7 LYPLA2 FAM13B FUS KNTC1 MTA3 CXCL9 TNFRSF21 UBD LPIN2 EGR1 HIF1A GNA15 PGBD5 PPP1R12A RABGGTA TMF1 PUM1

Column: 41698_2025_880_MOESM2_ESM.xlsx-Sheet1-Unnamed_29
Genes (15): MED6 ZFC3H1 NLRC5 ATF2 XKR6 FAM120C SPHK2 FXR2 C2CD2L MBTD1 EGR4 DMTF1 GLI4 ZDHHC5 PLEKHF2

Column: 41698_2025_880_MOESM2_ESM.xlsx-Sheet1-Unnamed_30
Genes (7): SHE DISP1 SIGLEC15 TFPI ELF2 RAB24 KLHDC4

Column: 41698_2025_880_MOESM2_ESM.xlsx-Sheet1-Unnamed_31
Genes (27): TRRAP TTC39C NAA40 TESK1 ENGASE DACT3 C6orf47 ATP8B4 SH3PXD2A EFNA4 PPFIBP1 CA5B TIPIN ZNF263 SSH3 SLC35E4 GOLGA8A GPR146 PRKAR2B DUSP7 N4BP1 NFIL3 ESRRA SH2D2A NRM FLT1 RPTOR

Column: 41698_2025_880_MOESM2_ESM.xlsx-Sheet1-Unnamed_32
Genes (63): CCDC12 SLC30A9 ARHGAP12 BTBD10 ETS2 CDK11B PLVAP SETD3 PACC1 CTSW LMTK1 SECTM1 CYTL1 SEC24C MTOR PACSIN2 STAP1 JAZF1 ARHGAP30 LYSMD3 NRIP1 RNF166 EEIG2 ZNF518B LYST SLC44A1 HNRNPAB RFTN1 IL6ST TAF1C DPM1 STK17B HS1BP3 KCTD10 FOXO3 DLGAP4 ZNF84 NEIL2 PABIR1 DNAJC25-GNG10 HSPBP1 MRPS33 PAM ABHD6 CPNE2 THBD HBP1 MAGEH1 IL10 GPRC5C RPE NUAK1 MYC RRAS RHOH INO80 CDK13 DENND4B FAM53B ZBTB16 RARS1 YIF1A AP3D1

Column: 41698_2025_880_MOESM2_ESM.xlsx-Sheet1-Unnamed_33
Genes (28): SYNGR1 VPS13B PTPN2 MTMR4 BCL2L2 YTHDF1 BOLA1 ALG14 RBBP7 USE1 SIK3 GLYCTK PGGT1B DUSP10 DDX21 PAM ZNF821 ETV3 ACSL5 MMP9 SPTLC2 CHORDC1 MAPK7 CREB5 LPCAT4 USP6NL VEGFA GPRC5C

Column: 41698_2025_880_MOESM2_ESM.xlsx-Sheet1-Unnamed_34
Genes (9): MUL1 GPC4 TM2D1 CSNK1G3 GLE1 ZDHHC5 RABGAP1 MTA2 ETV5

Column: 41698_2025_880_MOESM2_ESM.xlsx-Sheet1-Unnamed_35
Genes (21): SMARCAL1 SSPN ESCO1 PTPRM AKTIP HDAC7 TOB2 SLC12A7 WDR26 TSLIG2 CDK13 PPP2R2D SH3PXD2B RND3 KLHL12 PIH1D1 STK24 ETV6 ZRANB2 HEG1 ZFP91

Column: 41698_2025_880_MOESM2_ESM.xlsx-Sheet1-Unnamed_36
Genes (8): SFRP1 FOXO1 ID4 KRT23 SLC39A6 ASXL1 TSHZ1 ETV7

Column: 41698_2025_880_MOESM2_ESM.xlsx-Sheet1-Unnamed_37
Genes (6): TLK1 CDK19 FLI1 MAP2K5 DBP NCKAP5

Column: 41698_2025_880_MOESM2_ESM.xlsx-Sheet1-Unnamed_38
Genes (168): FNBP4 PREPL NOP56 ALG12 NUP133 IFFO1 DPY30 KLF6 FAM120B CDS2 CA2 TNNI2 LACTB2 ATP6V1H BTK KLF2 TAOK3 ARHGAP26 MEF2A EPC2 CCAR1 C3AR1 DIP2C KLF4 DCAF5 DNAJC1 HNRNPUL1 PHACTR2 BRD10 MAFB ST3GAL6 DOP1B TBPL1 SLC38A6 PLXNC1 ELMO1 NEU1 LAGE3 DOK2 UTP23 FOSB TNRC6B NRP2 GPRIN3 RYK FOS CRHBP FNTB ZMIZ2 H2BC12 DST MARCKSL1 TIAL1 PMVK HECTD3 DCAF7 MAN1A2 SLC39A11 ATXN10 SRSF5 TMUB2 MIDN PDE6D OCIAD1 MYPOP MARCKS DCTD ARHGEF19 DDIT3 HNRNPL FRMD4B PARP2 SLC7A7 SLC25A45 PTP4A2 BCAR3 ATG5 SGK3 MZT1 UVRAG ZFP36L1 JUN BLOC1S3 RAD17 CSF1R GPR82 SPSB3 SFT2D2 RMND5A NICOL1 FAABTP ZNF639 HADH HERPUD2 C6orf62 RALBP1 ZFP36L2 STARD3NL ACO2 EIF5 PGD MMP2 GLA UBE2L6 RNF166 SECISBP2 GNB4 HDAC5 PUM1 JUNB DUSP1 TMEM167B SLC43A2 DPYSL2 PHF20L1 SERPINE1 MEF2C POLR2I HLA-DQB2 ZFP36 ZFTRAF1 ABCA1 RPS6KB2 NMD3 H4C8 GTF2H2 XRN2 ZMYM2 TECR RNF146 PHLDA2 GOLGB1 MAT2B SCAMP2 UCK2 GIMAP7 RNFT1 UBC HES1 FAM177A1 LPAR5 RAE1 SGK1 PCMTD1 NT5C2 FBXO8 COQ9 RB1 LPAR6 HM13 GADD45B FDXR FOXN2 IER2 SERPINF1 ATF3 LARS2 TMEM147 PDCL AIFM1 HSP90B1 ZNF736 MRPS18B KIDINS220 HMOX1 CYTH4 UBE2J1 HSPA5

Column: 41698_2025_880_MOESM2_ESM.xlsx-Sheet1-Unnamed_39
Genes (153): PAG1 PPP1R15A SENP6 PPP1R12A ETS2 IVNS1ABP NCKAP5L ATXN1 RUNX2 ZNF438 ZMYM2 ZDHHC5 SH3KBP1 SIPA1L1 LRRC8B ZMIZ2 RNFT1 ARHGAP18 HES4 FILIP1L RNF115 RASSF2 MTHFR NUP42 SLAMF7 EMD ARID5A CARD11 ZFHX3 RBM12 FUS KBTBD8 SAMSN1 DAPK1 SYMPK PGAP2 CPEB4 GDE1 ACVR1 HSPA8 SGK1 BIRC3 PI4KA CREBBP GLA FAM53C IL6R KLF4 DDX3X GEM PPP1R10 RNF41 AIG1 SDCBP NAP1L1 KIDINS220 MGAT4A PNRC1 PLEKHG2 ARHGAP9 BTK BEST1 TBC1D4 PPP1CB VRK2 LPCAT1 ZC3H7A HSPD1 MS4A7 XBP1 TNRC6B PPP1R15B MMP19 INSIG1 SEMA4A NCEH1 RFX5 CPEB2 ZNF331 ENPP2 GK H4C3 CLK1 HYOU1 GGA3 SARNP HES1 ZEB2 UPF3B FAM13B ARL5B FOSB ANKRD12 PHACTR1 PPP2R5B PHLDA1 RAPGEF2 SLC25A33 SMARCA1 DNAJB6 EIF5 LCOR ETV5 EGR2 NR4A2 MARK2 HNRNPU PHF20L1 KIF1B MRPL30 NR4A1 BAG3 UBE2S RFX1 HSPA1A SPOP PIK3R1 ZFAND5 PRDM1 AFF4 RBKS ADAP1 PAPSS2 CD83 HPS5 SQSTM1 BRD2 SERGEF TNFSF15 NAMPT SLC1A4 ID2 SOCS3 ATF3 PTGS2 DNAJB1 ERN1 JAZF1 C6orf62 CADM1 ZNF292 KYNU GCC1 TRAP1 ARHGAP6 C17orf107 DDX5 SMG7 AAK1 HERPUD1 ZC3H12A RGS2 ABL2

Column: 41698_2025_880_MOESM2_ESM.xlsx-Sheet1-Unnamed_40
Genes (9): HEG1 LYSMD3 FOSL1 ZBTB16 PIM1 PPIP5K1 KLHL12 DENND4A SDC4

Column: 41698_2025_880_MOESM2_ESM.xlsx-Sheet1-Unnamed_41
Genes (69): SUPV3L1 PLCG1 MAPKAPK2 PRKCB PFKFB3 SLC7A5 OTOF NIBAN1 REL SLC25A19 VPS26B C2orf69 YTHDC1 ANKRD27 BAG3 ZBTB48 RRAD RAD51C VPS37B ATF5 TIPARP CEP63 NUP62 CREB5 INPP5D ZFYVE26 RBBP6 EEIG2 POLR1F FYTTD1 DUSP8 TAMALIN ARHGEF2 PELP1 PWWP2A GZF1 AIMP2 YEATS4 HSPBAP1 PIM3 RBM22 MCOLN2 SKIL RASSF5 RALB HUWE1 STAT4 TLR10 CCL20 FAM43A OXSR1 CEP350 EIF2AK3 TNFRSF4 PTRH1 LILRB1 APBB3 EZR TET2 KDM6B PTPRE DUSP10 DIPK2A FOSL2 A1BG CHD1 RIF1 ITGB8 GPR183

Column: 41698_2025_880_MOESM2_ESM.xlsx-Sheet1-Unnamed_43
Genes (10): FOXN2 RNF214 RBM23 ARID3A BCO2 MKLN1 ODF2 DUSP22 HSD17B7 EDEM1

Column: 41698_2025_880_MOESM2_ESM.xlsx-Sheet1-Unnamed_45
Genes (17): FOXO1 WDR5 KRT23 ARHGEF9 SIAH1 ZNF518A LLGL2 RNF44 VGLL1 INPPL1 NFATC3 FOXP1 ABR MAP3K13 ARHGEF10L NT5C2 SPRY1

Column: 41698_2025_880_MOESM2_ESM.xlsx-Sheet1-Unnamed_46
Genes (8): SOX4 CYB5R4 ABCE1 SPTBN1 GMEB1 LIG1 LMNB1 REV1

Column: 41698_2025_880_MOESM2_ESM.xlsx-Sheet1-Unnamed_47
Genes (34): CDK11B PITPNB TMEM115 ARRB1 PEX13 PRPSAP1 SDC2 ADNP ZNF205 NXF1 RSBN1 CHPF RARG OPA3 IMPDH1 RPA3 TMX2 VPS53 PHKB VCAN ISG20L2 ZBED11 HSD17B4 TPRKB HCFC1 EIF2S3 UFSP2 PSME4 GTF2F1 LMF2 NISCH FARSA PDLIM2 GPS2

Column: 41698_2025_880_MOESM2_ESM.xlsx-Sheet1-Unnamed_48
Genes (25): CES1 STK38 PDE6G PMVK CTNNBIP1 SLC7A7 DNASE1L1 UBTD2 CYRIB IDH2 MACROH2A1 PHLDB1 SLC11A2 COX19 RABEPK ANKRD52 ZNRD2 MON1A ANXA6 SRM KCNMA1 GLG1 JMY CCPG1 ACSL4

Column: 41698_2025_880_MOESM2_ESM.xlsx-Sheet1-Unnamed_50
Genes (14): TRIM56 SRRM1 DOK1 TOMM40 ANKRD39 APPL1 SLC30A5 ORMDL3 NHERF1 RCOR1 HDAC2 CKAP4 HPCAL1 CPAP

Column: 41698_2025_880_MOESM2_ESM.xlsx-Sheet1-Unnamed_51
Genes (8): PRIM1 STX16 SHMT2 HES1 PRPSAP1 PABIR2 HMGCS1 AMMECR1

Column: 41698_2025_880_MOESM2_ESM.xlsx-Sheet1-Unnamed_52
Genes (9): MINK1 SPINT1 MLLT6 H2AC25 DHRS12 HOXB2 POLM ATP13A1 HIPK1

Column: 41698_2025_880_MOESM2_ESM.xlsx-Sheet1-Unnamed_54
Genes (20): DENND2B MINK1 GPC4 DOCK8 TRAF3IP3 XKR6 AKTIP IPCEF1 APAF1 PALM2AKAP2 DHX58 ROBO1 SIGLEC11 MAP2K3 KLC2 ZNF227 IKZF1 NOL12 ARB2A VWA5A

Column: 41698_2025_880_MOESM2_ESM.xlsx-Sheet1-Unnamed_55
Genes (51): WDR18 PFAS VAV1 PRDX2 NASP AFF1 DLGAP4 CCDC82 TAF13 PIK3R6 BACE1 CDK5 TGIF1 CCDC138 PPIL2 ZFP91 XBP1 PRR14 FEM1C TICAM2 FHL3 PLAC8 UTP18 HOMEZ SEPTIN6 RFFL GSK3B LIMK2 ZFAND2B EXOSC5 OTUD5 GCDH RBMX MAP2K3 MTOR MED25 LRRK2 ATF7 WASL CYTH2 RRM1 IRF1 NUP62 BSDC1 DENND4A EPHB6 STARD7 UBAC2 DMXL1 FOSL1 CLASP1

Column: 41698_2025_880_MOESM2_ESM.xlsx-Sheet1-Unnamed_56
Genes (7): MLYCD C2CD2L SSRP1 NAB2 IRF3 STRADA EGR4

Column: 41698_2025_880_MOESM2_ESM.xlsx-Sheet1-Unnamed_58
Genes (91): EXOC2 CHKA RAB11FIP2 PGM1 SMUG1 PAN2 DCP2 E2F4 IFIT3 THOC2 OAS1 ARL4C SATB1 SLC7A8 NCOA2 IFI44L NIPSNAP3A DIP2B LYPLA2 TFCP2L1 HS3ST1 NCKIPSD DHRS12 HERC5 PKD2L1 BMI1 PRTFDC1 XAF1 VCPIP1 IVD RARG RBCK1 MX1 MSRA SP140L IFITM3 REV1 OASL GPBAR1 APOL6 PLSCR1 ZNG1B LAMB2 CARM1 CASP4 IRF7 RIGI SHFL PAK2 WNT5A RBMS2 C20orf96 RALGDS DDX10 ARHGAP27 PHF12 PPFIBP2 ADAR ZNF561 ZNF232 RANBP3 IAH1 HPS4 UPRT BLOC1S2 ARRB1 TNKS2 ADPGK HDAC10 CCDC112 IFIT1 MX2 NUP214 DDX60L PITPNA USPL1 UBQLN2 KRABD5 GSTCD RNF11 PTGR3 FOXN3 NSMCE1 TMEM223 CCDC25 IL10RB GPD2 SMNDC1 TCEAL1 MYLIP PYGB

Column: 41698_2025_880_MOESM2_ESM.xlsx-Sheet1-Unnamed_59
Genes (16): RWDD3 SAP30 RNF41 ARCN1 IRF9 NHLRC2 SEH1L PRKD2 PLEK2 TRMT6 AEN ZNF75A ZNF264 CBLL1 MFSD8 LBR

Column: 41698_2025_880_MOESM2_ESM.xlsx-Sheet1-Unnamed_60
Genes (154): JUND HOMER3 TNFRSF21 BCO2 HNRNPH1 TRIOBP LYRM1 CRYZL1 ZFPL1 NXF1 COX18 SLC38A2 C6orf62 CCAR1 AKAP9 IER2 ACTR8 SLC31A1 BAMBI IL10RA BNIP3L SLC16A1 MAP2K7 ABHD5 ZNF703 PCMTD1 CREBBP ANKH RHEB MEF2D TXNDC9 DAB2 HSPH1 ARL4D AARS2 GNB4 TSC1 CD164 HPS5 FBXO34 IVNS1ABP IRF5 EGR3 STK10 KCTD12 IKZF1 HHEX DDX5 TTPAL TCF12 MIDN AASDHPPT ITPR2 H6PD RNF111 GCC1 LARP7 DDX17 ZNF276 STAT5A DNAJB1 DNAJB4 FUS PMAIP1 USP38 TMEM87B SERTAD3 JUN KLHL20 CEP170 TNRC18 ZMAT2 DNAJA4 HERC3 TRAPPC8 FOS HSPA1B RUNX1 IFRD1 NOP58 ERI3 NMNAT1 RBM47 HNRNPU SH3GL1 ZNF710 ANKRD44 TBC1D7 SDCBP ATF2 C1orf35 CEP57 EVI5 CARHSP1 ZFP36L2 ARFGEF1 DUSP6 PHACTR1 SLC38A6 UBXN6 DNAJC7 NFATC2 RBBP6 ANKRD11 SRSF7 CCND1 YTHDF3 AGPAT4 TMEM51 DOHH NEU1 ARID4B ARID3A APTX PLXNB2 ZNF770 CDKN1C MKNK1 BRD2 EGR1 MEF2C PICALM TMEM131 AHNAK AMN1 SIRPA ZFP36L1 ZNF438 DST AZIN1 ERN1 NUP62 G2E3 PCBP2 FBRS MLLT10 TMUB2 YIPF1 MAF AMD1 CCNL1 KLF6 ZFAND2A BCL2L11 DHPS SRSF5 NCOA3 SAMD4B CHD2 RAD9A ABR RREB1 RRBP1 RASSF4

Column: 41698_2025_880_MOESM2_ESM.xlsx-Sheet1-Unnamed_61
Genes (180): ID3 DOK2 OSBPL8 PGAP2 N4BP1 JUNB TRAF1 COXFA4L3 OSTF1 SPINT2 RRAS CREM OSM ANKRD16 PHACTR2 NFKB1 DYRK1A ARF5 BTG1 SETDB1 JAK1 GAB2 EZR ARHGAP25 NIPSNAP3A EVL IRF2BP2 SRSF5 SUPT5H PAF1 ZW10 DCTN3 TMC6 MYO18A IER3 CCDC28A RHOB INSIG1 NOB1 RPS6KA4 WNK1 RAD23B INO80 BASP1 CXCR4 IFT57 ANKRD9 RABGEF1 CLINT1 ZFP36 ZFAND5 UBXN4 PSIP1 PLAUR MAP3K8 TMX4 FDXR MMP9 DPY30 RAD50 STX11 SLC25A19 DUSP1 TGIF1 HNRNPH2 SPECC1 OCIAD2 SEMA4A AZIN1 ZNF706 UBE2B STRADB CEBPB RNF145 ZFAND2B UBE2S MED23 EEF2 ATP1B3 MRPL23 ACADVL GLYCTK REPIN1 DNAJC10 NINJ1 PTPN1 UBAC1 GOLPH3 SERPINF1 TNFAIP3 PPP3R1 PNPLA8 OLR1 NFKBID H2BC12 SEC62 DCTN1 ZBTB1 CDKN1A B4GALT1 MYNN TRIM28 CXCL3 SNAI3 HOOK2 ASPSCR1 DUSP2 HSP90AB1 CPAP GZF1 RGS1 TSC22D3 CSGALNACT2 NR4A2 RFWD3 SPRY2 CMC1 NUP133 EPB41 SRCAP ELF1 RALGDS CCAR1 SFXN3 QTGAL IRF1 TRABD RASSF5 SRGAP2 PSME4 PDHB JMY USP25 ATP2B1 IKZF1 RABGAP1 STK17B TMED2 SLC30A1 NFATC1 MRPS18B IRAK4 IRF2 CKAP5 BCAS2 PFKFB3 CD2AP UBE2K GOLGB1 EIF4B PNRC1 BCL3 FRMD4A TMEM150A PELI1 COQ10B UBQLN2 NDST1 SOCS3 SLC10A3 NAP1L1 ELL2 MCL1 JARID2 ARMCX1 KLF2 ACSL1 RFTN1 DDX24 CLK3 ANKRD27 ARL4C PPP2R5C KLF4 NR4A1 VEGFA RAB5A TCEAL3 LYPLAL1 NBN

Column: 41698_2025_880_MOESM2_ESM.xlsx-Sheet1-Unnamed_62
Genes (74): BRD4 ZNF148 RPF2 AKT1S1 RHOC SPTY2D1 NPTN SIGLEC1 TNFRSF12A AGAP3 AASDHPPT UBR7 RNF20 ZMYND11 SGPP1 TBC1D10B CAPN2 LMNB1 RAB11B KIF13A CSNK1E CDYL PIP4K2B REV3L MAP4 PSIP1 VPS37A MEN1 ARID1B ACAP3 CYB5R4 ASPH RLIM CTDSPL2 SH3BP5L METRNL PLXND1 MEF2D THOC1 SACS PLEC AMZ2 JUND SH3BP5 ZFAND2B JDP2 IDI1 MAFG ABR PHF12 SLC38A2 DHX33 ATXN7L3B GEMIN6 ZNF217 GART WEE1 SMARCD3 BDP1 SEC63 POGK ARHGAP10 MYADM GNAS CHST13 CDC42EP3 GIGYF1 ATF4 IRAK1 POMC RC3H2 HSPA4 KLHL7 UBR2

Column: 41698_2025_880_MOESM2_ESM.xlsx-Sheet1-Unnamed_63
Genes (14): CRISPLD2 RASD1 PRDM4 RXRA KAT2A GOLPH3L CNOT8 SFI1 GTPBP4 GRK4 SKI PRPSAP2 STAU2 CCND2

Column: 41698_2025_880_MOESM2_ESM.xlsx-Sheet1-Unnamed_64
Genes (5): CREB1 KDM5A UBE2M ZMYND8 TBC1D10A
